Paper: PMC9652791
Gene lists read by software from the paper's tables and supplementary files (Rummagene). Names were converted to human gene symbols, whatever the organism studied; row order is not kept.

Column: 12935_2022_2779_MOESM4_ESM.xlsx-ceoutput-Genes
Caption: ceRNA network. There were 61 ceRNA networks identified as differentially expressed profiles (Additional file **4**)  Additional file 4. Sixty-one ceRNA networks constructed by identified DEmRNAs, DEmiRNAs, and DElncRNAs
Genes (49): BHLHE40, CAV2, CCNL2, CELSR3, CHST2, COL1A1, CREM, CSGALNACT1, DUS1L, EMX2, ERG, EZH2, FGFR2, GALNT3, GOLGA8B, HOXC4, HSPG2, KIFC2, KIT, KLF10, KLHL15, LPAR1, LRIG1, MAP7, MARCKSL1, NR3C1, NRG1, OGT, PDIA4, PDLIM5, PPP1R3C, PRKCA, RORA, RRS1, SH3RF1, SLC25A37, SLC7A1, SOX12, SPOCK1, SPRY1, SPRY2, SSBP2, SYT9, TMEM45B, TRABD, VASN, ZNF652, ZNF655, ZNF711

Column: 12935_2022_2779_MOESM5_ESM.xlsx-Table_S2-Genes
Caption: of prostate cancer. The survival analysis revealed 13 ceRNA networks (Fig. 2G) (Additional file **5**)  Additional file 5. Thirteen ceRNA networks correlated with patient survival
Genes (11): CCNL2, CELSR3, EZH2, HOXC4, KIFC2, OGT, PDLIM5, SLC7A1, SOX12, SPOCK1, TRABD
